Paper: PMC13573349
Gene lists read by software from the paper's tables and supplementary files (Rummagene). Names were converted to human gene symbols, whatever the organism studied; row order is not kept.

Column: v1.xml-Table_1-Gene_symbol
Genes (15): ACTC1 ACTN2 ALPK3 CSRP3 FHOD3 FLNC MYBPC3 MYH7 MYL2 MYL3 PLN TNNC1 TNNI3 TNNT2 TPM1

Column: v1.xml-Table_2-Gene_symbol
Genes (5): GAA GLA LAMP2 PRKAG2 TTR
